Paper: PMC4060044
Source: Rummagene, which extracts columns of genes from supplementary tables. Genes are given as human symbols even where the study used another organism, and not in the table's order.

Column: v1.xml-Table_2-Protein_name
Genes (21): UCHL1, SEPTIN5, TBCB, MAT2B, GAPDH, HSPA5, WDR1, CDC37, ALDOA, ACOT7, HNRNPC, PSME3, SPAG1, TWF2, ANXA6, KHSRP, NME2, SKIC8, P4HB, LDHB, ANXA1
